Paper: PMC11682178 (part 1 of 2)
Source: Rummagene, which extracts columns of genes from supplementary tables. Genes are given as human symbols even where the study used another organism, and not in the table's order.

Column: 41598_2024_83111_MOESM3_ESM.xlsx-Table_S4-Supplementary_table_S4_The_differentially_expressed_genes_DEGs_between_high-_and_low-aging_groups
Genes (198): GOPC OR2T34 DNAJC6 PIP5K1B OSBP2 KLC3 ARHGEF12 ACKR1 FZR1 ITLN1 SSBP3 FKBP1B SRRD FAXDC2 SLC1A5 NFIX SOX6 STK11 SNCA RANBP10 LHPP GSPT1 EPB41 DNAJB2 BPGM RHD BBOF1 TFR2 ENDOD1 TEFM TRIM10 RAP1GAP PHOSPHO1 CR1L CISD2 TBCEL GNA12 MRC2 TRIM58 UNCX HEMGN NME4 GID4 MICAL2 LTBP2 SESN3 CDC42BPA BCL2L1 KRT1 SLC6A8 CCNA1 GATA1 TGM2 OPTN HEPACAM2 RAD23A ADGRE3 IRX5 CRX XK SLC2A1 ANKH EMC2 PITHD1 ALDH5A1 FLCN GFUS GYPA GLYATL1 IFI27 PDZK1IP1 LZTS1 HMBS NKX1-2 IFT57 NPRL3 JAZF1 RILP TMEM200B RUNDC3A MYL4 ECSIT PGC MAOA FRMD4A SLC7A5 MXI1 MBNL3 MFHAS1 PIP4K2A KLF1 ABCG2 PCOLCE2 SOCS4 ALAS2 TPGS2 TSPAN5 SLC38A5 AHSP DCAF12 SMIM24 ISCA1 SULF2 TUBB2A GMPR TMEM52 GLRX5 ASCC2 CKMT1B KIN SACK1A GPR146 ACSL6 CA1 GYPB RPIA RNF11 RHAG PRODH SLC4A1 PRDX2 ANK1 RNF182 KANK2 TCP11L2 TMEM86B ANKRD9 CARM1 RNF123 CA2 DEFA4 FAM20B IFIT1B ODC1 CTNNAL1 SIAH2 KCNH2 ZUP1 HBD MSI2 RNF187 TMEM158 USP12 PLEK2 ANKRD34B OR2W3 MMP8 GCLC TMCC2 TENT5C KEL ZNF83 IDNK SFRP2 PCDH1 TSPO2 LRRC75A AK1 PBX1 SMOX RTL1 TFDP1 ACP5 TNS1 TMOD1 SLC14A1 DYRK3 LRRC40 FECH DNAJA4 PSMF1 TCF3 DMTN ZER1 MAF1 HPS1 POLL ICAM4 ST6GALNAC4 RBFOX2 STRADB VWCE SHARPIN RNF14 HBE1 IGF2BP2 UBE2O SPTB NUDT4 DPM2 DPCD EPB42 NEDD4L TLCD4 HES6 FKBP8 TRAK2 SELENBP1

Column: 41598_2024_83111_MOESM3_ESM.xlsx-Table_S6-Supplementary_table_S6_Gene_list_of_common_DEGs
Genes (1686): KCNJ15 ANKRD22 ARHGEF11 COX5B ECHDC3 TNIP1 MKKS NMI RNF41 SLC16A6 TIMM17B ST6GALNAC3 CBS SNX12 ASPH CDC26 ULK1 ACSL3 TNIP2 CPM PLA2G15 N4BP1 MAP1LC3A COL9A2 CEACAM3 OS9 DCAF10 ARHGEF37 PEX11G SIL1 MYPOP B4GALT5 CHPF2 SDC4 PPARG SMUG1 TKT C1GALT1C1 JAK2 LCN2 GRINA COQ2 H6PD COX6A1 RHOT1 DYNLT5 PDXK ACVR1B TMEM45A COX15 TRIM69 LOXL3 TTLL3 CDK5RAP2 CD63 JOSD2 DHX34 IL40 LHFPL2 GGH ATOX1 CCPG1 CHMP1A PSTPIP1 ROGDI HHEX SLC38A10 YWHAE C1QB RPS6KC1 FAM20C SRA1 WFDC1 DHFR NFKBIL1 CPNE2 CYB5R2 NSUN7 NFE2 NLRX1 DOCK6 THOC7 CYYR1 IFITM3 LGALS8 UBTD1 CAPG GFOD2 POLDIP2 LACTB AURKB FIBP TACSTD2 QPCT TBC1D10B OSBPL6 NMNAT1 HBQ1 MARK3 MFSD11 NARF PEF1 RAB43 FKBPL SLC7A5 TNFRSF12A MAPK3 ITGA2B HMMR PPP1R3D NCAPG TK1 RNF146 CXCL1 ILK RAB3IP MYBPC3 MTX1 ALPL PSMB5 TMEM59 STK16 ENTPD1 CD177 CA4 TNFAIP6 JTB FAM20A CKLF CUTC SP100 ATP6AP1 C5 PAQR6 P2RX1 IMPDH1 DPY19L3 NDST1 SDHB BMP2 SLC39A1 RHBDF2 ADAM9 TMEM144 OPRL1 NDST2 SAMD14 FLT3 SULT1B1 GMPR2 ASL STK3 NHLH1 TBX6 IDH1 FAH GALNS MPST ABCD1 CDCA5 DEGS1 CDKN2D ARG2 KIFC1 KLHL12 ZMAT2 F5 TBCA STS MKI67 DDAH2 MKNK1 ITPRIP ATP6V0D1 UROD AP3B2 UBAC1 PIM1 DNTTIP1 HPCAL1 UBE2M CDC42BPA STXBP2 CDK5 PDCD10 TRIP4 PHF23 MRPL23 MLLT1 DACH1 CYB5R3 TMEM119 SUMF1 CLEC1B PPA2 NME6 IRAG1 RAB2A PARP10 RNF7 MARCO CMTM2 C1R MGST1 CASP1 CEP55 GBE1 IRAK3 VPS37B KCNH3 RHD CCNB1 CAP1 STYXL1 UBE2S HYAL1 CLEC4D SLC1A3 MAP2K2 CLSTN3 BASP1 UBL5 FURIN KLF14 CENPA KCNE1 PTGR1 RAPGEFL1 CD55 ALOX15B ETS2 FHIP1B UBE2A PRUNE2 AGTRAP SMPD2 AIG1 SESN2 HCK EIF4E3 ADORA2B TBPL1 COX7A2 S100P PDCD1LG2 EMILIN2 SAT1 ZDHHC19 MSRA DERA CCR1 TESK2 JUNB SMARCD3 TFDP1 FHDC1 RTN2 HMGB3 HPS1 NLRP6 CAMTA2 UEVLD NFIL3 TRABD RGL2 ATG9A SNX8 PRTN3 ASPM GALNT14 MLX LTBR ATG3 CORO2A S100A8 SIRT5 RAI2 DEPDC1 CAMP SYTL4 CTNNA1 SPACDR ERLIN1 SIRT6 BCL2A1 FBN2 SERTAD3 HGF TMEM208 SLC24A4 MOSPD3 ZYX COPS5 SLC5A9 PLBD1 NRM ST3GAL6 RIOK3 BID ANLN ARL8B JAK3 CLU GPR27 SERPINB8 SEC24D MGAT4B FPR1 UPP1 PLIN3 PSMB3 VOPP1 MAP2K6 NAIP SIRT7 DYSF TNFRSF10D LATS2 OSCAR LRRFIP2 KIF3C ZNF230 SLC9A8 RBKS LYRM1 SLC37A3 TOMM40L TMEM92 P4HB IFI27L2 SFT2D1 COPE MANSC1 RPA4 UQCRQ IMPA2 CARD6 FLOT1 NUSAP1 SERAC1 LTB4R GADD45A ORMDL2 RGS14 POLR2J PCIF1 ATP2C2 UBE2T JAG1 PLAA SLC16A5 MXD3 ENTPD7 MGST2 EXOC6 IL18R1 NDOR1 MYL12A GPR17 ELMOD3 TSPAN14 MCM10 LSM1 EXT1 CD274 PLSCR1 RAB6B VPS29 PRR13 SLC44A1 CRISPLD2 TNFRSF1A FAM120AOS NAA38 BAZ1A CR1L ARID3A VASP ACSL1 ABTB1 ERMAP CSAD PAQR9 OLAH TXNL4B RSPH9 GLTP ABCG2 ARG1 DDIT3 ENY2 CA1 FAS DLGAP5 MMP9 B3GALT4 CDKN2B PAQR4 NQO2 OLFML2B PADI4 NCSTN CDT1 RIT1 IL1RN UGP2 TPM1 ADAM15 ANKS1A CYTH4 TRIP13 C4BPA TCN2 ARL4A HCFC1R1 PLOD2 CSF2RA CDC123 AZI2 SLC35B1 CREG1 THOC5 FGR PRMT5 FIG4 CDCA2 CDC42EP3 GAPDH MIIP SPHK1 MAFK EIF4G3 UQCR11 GPAA1 CLEC4E NCKAP5L FCER1G CHEK1 ZBTB48 LMNB1 BRCA1 LIN37 TBC1D20 NRN1 TSLIG1 TXN PRKCD RRAGC DHRS13 ICA1 ALOX5AP CEBPD DIAPH2 TFE3 WIPI1 TMEM185B RAB20 CANT1 BUD31 FKBP15 GAS6 PPP1R14B PRKAR2A HYAL2 NBEAL2 ZFTRAF1 C9orf40 SYF2 CYB5D2 FGD4 WSB2 KLHL8 SEMA4A SLC22A4 CITED4 SMPDL3A JMJD6 CLTB GK PINK1 NSFL1C RABAC1 EBPL MPO SLC22A15 RFNG PLAC8 RHOU TPCN2 DNASE1L1 INPPL1 TREML2 CD82 AGFG1 SUPT4H1 FGF11 NANS CD53 PPP1R3B MAP1S MYO7A ADM WNT11 EDEM2 GMFG ABHD11 IL1R1 SLC22A16 LGALS3 CRK HMGB2 TIMM8B SCCPDH RFC2 STX12 RPL26L1 HSF1 TRPS1 DLC1 KIF11 IER5L RAB10 CCNDBP1 EFEMP2 RALGAPA2 CARS2 OAT CMTM4 ABCA1 ZFYVE1 SIPA1 EPAS1 ING2 SLC6A19 TMTC1 RGS19 NDUFB1 KCTD21 BATF COMMD8 PAPSS1 INHBA CRYBB1 CAMKK2 SUCNR1 ELMO2 GPR141 SEPHS2 MPZ ADAMTS2 SERPINA1 TIRAP MBD6 GADD45B PSMC1 TNNI2 CSTA DPH3 VSTM1 QSOX1 CPEB4 TUBA4A GLRX CRISP3 DDX60L CACNA1E GMIP SYCP2 TADA3 COQ10B SLITRK4 ANKRD13D RGL1 TXNL4A PRC1 ATP6V0A1 CHSY1 HES6 ZBTB47 BST1 NFE2L2 CD163 FEM1C CWF19L1 NEK2 TGFB1 ETFB NUCB1 MAP1LC3B S100A11 SPPL2A TANK ISY1 MYL6B TOP2A AIM2 CYB5R4 TROAP ACOT13 YPEL4 FLVCR2 FAM53C FZD5 ATG7 RFXANK GRIPAP1 WDR13 BIRC2 NINJ2 PRL FUT7 ARRB2 SPRED2 CTDSP1 ZNHIT1 RFX2 MYL6 HTRA3 TRAF7 OLR1 CTSD PSMD7 ST3GAL2 SLC67A1 PLD1 RNASE2 RECQL4 PIWIL4 CCNA2 ECT2 IL18 HARBI1 CDADC1 EDNRB LMAN2 LILRB2 VPS25 PHF21A GLIPR2 NUDT18 PDSS1 UGCG CATSPER1 ZNF222 CRLS1 PTPRN2 ARF4 NPLOC4 WBP4 AP3S1 MACIR ZDHHC3 BCL6 LILRB3 TOR1A RETN TMEM38A KIAA1958 TSG101 FBXL13 COL9A3 RAB13 CD48 IL10 ELANE DUSP3 ACTR10 ADCY3 GALC STOM PPP2R5B ATXN7L3 SIAH2 RNF167 ZNF319 NSUN3 SIGLEC5 CSTB STX5 UPB1 FOXC1 FSTL3 ACOXL WSB1 OSTF1 EXOSC4 OPLAH CAPZA1 PDE1B PHAF1 BLZF1 ARPC2 NOL12 CUX1 FKBP9 ZMAT5 QTGAL STBD1 MRPL13 TUSC2 SIPA1L2 MERTK BCAT1 IFI27 POLQ ROM1 BIRC5 UBE2J1 CHMP2B MR1 ST3GAL4 MTRF1L TMUB2 MCTP2 SPTA1 GLT1D1 TBC1D8 NR2E1 HLX ALDOA WHR1 HPD AP1S1 DSC2 PLOD1 NPEPL1 CHMP4B PRPF18 GINS2 RHAG TSC22D4 F12 WDR41 NRBP1 HOMER3 REPS2 MYL9 UCK1 SCPEP1 KCNJ2 RRAGA RALB ZFPL1 PPP2R3C MYOM1 TDRD7 DEDD RABGEF1 CEBPB PTGFR TSHZ3 ME1 COX8A SRP19 MS4A6A ETFDH TBK1 COPB2 SLC11A1 POLE4 NLRC4 SERTAD1 SEC22B DYNLT1 MPDU1 EXOC7 ARPC3 NDUFB3 APH1B BIN3 CKAP4 PLTP TFEC ARHGAP24 TLR2 IFNGR2 SMTN PGM1 ANAPC11 AKT1S1 PRAM1 S100A4 LOXL1 PGK1 FAM89B ARSB TMEM91 PNPLA6 LPCAT2 UBXN2B PRDX5 CD300LF GSTO1 MS4A4A KATNB1 IL10RB RRM2 KIF20A FNDC3B KIAA0040 NOP10 C8orf76 HK3 TINF2 CGRRF1 AKIRIN2 FEZ2 SNX11 IAH1 PFKFB3 SLC7A11 ARHGAP27 SHKBP1 SNX20 NTAN1 GM2A TTK ARFGAP3 SMAD1 LILRB4 SLC25A44 ETHE1 JDP2 ICAM1 AZU1 TM4SF1 GNB2 FAR2 KIFC3 KGD4 MICALL2 RASGEF1A PRICKLE3 SYNGR2 PDLIM7 SH3BP2 CD59 IFI27L1 MAP3K11 ZNF524 ARL3 BEND7 STAC3 CDKN2C DBI FTH1 KIF2C ZNRF1 LRG1 ANKRD9 ADAM17 TDRD9 BRI3 SSH3 SIGLEC11 SNAP29 ASCC1 DHCR7 TFPT IL17RC CCNB2 UBE2J2 HECW2 HSPA6 TMEM88 CDC42EP4 RTN4 BUB1 IL15RA ZNF608 NCF4 ATP6V1E1 TPST2 ACER3 ROMO1 NFKBIA ZBED11 INSC MYO7B ANKRD35 AKR1C1 NUDT16 LDHA FCGR1A PELO GPSM3 CETN2 S1PR4 ALAS1 PECR MIDN FPGT MPP1 ALDH3B1 RBCK1 FHOD1 CAMKK1 SPTLC2 TWIST2 AURKAIP1 GMNN RHOG SDHC BAMBI STARD3 ACOT9 BIK IRAK2 CHUK GNA15 LIMK2 RGS16 DDA1 TMEM120A TNNT1 CEBPE STX11 XK SH2B2 TMEM60 NDUFB9 SLCO3A1 TIMP2 VAMP5 PFKFB4 PKNOX1 VSIG4 CCNE2 IL18RAP HPSE CLIC2 STAB1 TFEB TRIM7 SAP30 METTL9 CCDC17 SLC28A3 ASH2L SRXN1 CAPNS2 TFPI GPR84 NDUFA1 IL1R2 RAC3 AIF1 SLC67A2 MED7 CMTM1 UNC13D BCKDK IRF7 TMED1 DEFA4 TRPM2 GDPD3 RNF135 YKT6 HOOK2 SLC12A9 SCN1B SNRNP35 DRC8 CREM GYG1 ID1 ZKSCAN5 CCNA1 FKBP5 HIGD1A BLOC1S1 PGLYRP1 DAP GALK1 RIPK3 MOSPD1 TUBG1 TRPC4AP PIM3 RNASE1 DNAJA2 LIN7A KL GNMT SH3PXD2B TMCO6 OGFR SIRPB2 GRB10 BEST1 SEC62 LTF PFKFB2 TRAPPC3 CLDN9 GALNT2 MVP PROK2 PTTG1IP TMEM141 PSMB7 ALPK3 FUT4 RAB32 NMNAT2 AMPH LRFN1 TMEM70 TXNDC17 TECPR2 GPR132 SH3GLB1 IER3 TMT1B GABARAPL2 VNN2 METRNL MBOAT7 HAT1 SUMO1 CCDC126 SLC17A5 CLTCL1 MBOAT1 ECE1 NDUFA2 KPTN CLIC4 ATP6V1C1 EAF2 CRISP2 NEU1 MAOA HMBS AP2S1 MED11 ACVRL1 ZNF213 OSBPL9 PPP1R15A MFN2 MFF ST7L TP53I11 DNAJB12 LAPTM4A CETP CCRL2 SESTD1 SKA1 ATP9A ARSD LILRA5 TLR9 ST14 RAB3A ETF1 MRPL33 FLOT2 TRIM6 CCNH ACP6 SRPK1 MYD88 TAX1BP1 AHSP PKMYT1 VAV1 CHMP6 CTDSPL PSMA7 TMC4 GBGT1 PHC2 SLC9D1 HDAC4 TMC5 DNAJC4 TK2 COX7B PREB PIK3AP1 DHRSX GABARAP EGFL7 BMX DNAJA1 PLK3 MMP14 NDUFAF1 ARHGEF17 POC1A POMP TGFA RGL4 RUFY1 SEMA6B ATP8B4 FERMT3 FPR2 MAPKAPK2 CDK1 IL33R ARAF NTNG2 GALNT3 CYP1B1 TPD52L2 RAB3IL1 CR1 RMI1 MAFG GRAMD1A TRAPPC1 HTATIP2 S100A6 PROS1 PSMD9 E2F1 MRPL28 MSRB3 CLEC4G REEP4 CASP4 DGAT1 UBE2C CA12 G6PD CHST13 NCAPH ZNF282 CHCHD1 TRIM25 PLIN4 GHITM CHIC2 HEBP2 NICOL1 ANKDD1A HSD3B7 SIRPD BATF2 UIMC1 DENND1A CHRNA10 RAB31 LDLR SRP54 MBOAT2 GJB6 TCIRG1 KREMEN1 ACOX2 TBX19 LMTK1 GNAI3 ATF6 LSM6 FABP5 EHBP1L1 HINT3 PRCP LMO2 GSR ZNF354A CEACAM1 FAM32A PLA2G4A ACSL4 RAP1GAP RELT LINGO3 SERINC2 MCTP1 VNN1 HEPACAM2 AGPAT2 UQCR10 SH3GL1 KIAA0319L ITIH4 TP73 TREML1 SIGLEC9 CEACAM8 OLFM4 TFF3 S100A12 P4HA1 IGF2BP3 HBEGF SLC39A8 DUSP1 RAB11A SLCO2B1 SLCO4A1 ALDH4A1 NECAB1 SEC61G FAM110B PPM1M SFXN5 UNC93B1 CLEC5A TSPO MED8 DLD MMP8 TMEM45B SHCBP1 FADD YWHAH DNAJC5 ARLN PNP ARRDC1 RAB1A MRPL22 PIF1 CHPT1 MFSD1 PRKAG1 CENPF NETO2 PHKA2 ANXA3 IFITM1 HS1BP3 FFAR2 HJURP SOCS3 TNFSF10 ARID5A DHRS9 NR1H2 ZFAND2A SPATC1 ARHGAP29 QTMAN CHIT1 CRIPT GCA F8 PIN1 PHTF1 PLB1 FGF13 HPGD SERPINB2 HSBP1 ITGA7 CTDP1 UQCRC1 ABHD8 CTSH TSPO2 GCNT1 OIP5 TRAPPC5 KCTD2 RNASE3 SNF8 C1orf162 MTMR3 PDK3 AQP1 PRKAB1 EXOSC3 SLA ZNF839 CDYL2 TBKBP1 SLC22A1 TOLLIP ROPN1L MNT SIRPB1 GBA2 FCAR DRAM1 CD151 GTPBP2 HIP1 TBC1D2 DDX59 RHBDD2 THBS1 ACTR1A COL8A2 GSK3A YIPF1 CHMP5 TBC1D7 CTSB TRIB1 ORAI2 SLC26A8 STEAP3 CASP5 GADD45G PCTP WDFY3 YIF1B TCTA CYP19A1 CKS2 GRIK5 ME2 ARHGAP18 COXFA4 CYBA ITPKC TBXAS1 SERPINB1 ARL8A AQP10 TIMP1 GLYCTK CD58 VEGFA TYMP LAT2 ZNF784 ZNF787 PSMB6 ASB8 EGF MAEA B4GALT4 NKAP SDF2 CDK14 CNIH4 NUDT22 SNX3 C1RL MSRB2 PRELID1 TLR5 SGMS2 STRADA PGS1 PLEKHM1 LRRC4 EIF1B SDHAF2 RAB27A MST1 TMLHE SORT1 ADAP1 MLKL AQP9 CDA SEMA4B ZDHHC12 ATP6V0E1 VAMP3 SUCLG1 ZBTB16 PLAU ANG MMP25 GRPEL1 CCDC159 MTHFD2 ZNF467 GSN TMEM115 SPI1 HRH2 DOK1 MLF2 C1orf226 ALOX5 ARPC4 PNPLA2 GTPBP1 FBXL5 CMTM5 CNTLN MTIF3 CEACAM6 MGAT1 IFT20 MAD2L2 PLP2 PGD MYL12B SPOCD1 GDE1 PYGL VWA5A C1orf122 ATP6V1D FRAT1 PSENEN DNAH10 PDE2A TGFB1I1 ORM1 GSDMD TIPE3 MAN2A2 HSPA1L FGGY TYROBP XRCC4 TSEN34 LRP10 TNFSF13B SYN2 NEDD4 PSTPIP2 NTSR1 ANO10 LRRC25 CARD16 STARD10 C3AR1 LRPAP1 LRRN1 IGFBP7 TPX2 UBE2H DCTN2 RAB18 B3GNT8 CALML4 SUSD1 SLPI CLEC11A MATCAP1 MUC1 RBX1 PADI2 LAIR1 RRAGD GRN SBNO2 CEACAM21 NKIRAS2 SLC36A1 TMCC2 ACAA1 CALD1 TMEM33 EFHD2 ATF7 RNASEL FAM114A1 G0S2 C18orf21 PSMD12 NOTCH3 PYCARD MAPK14 BPGM CENPW NOL3 MMRN1 YIPF6 SACK1A CAPN3 ARMC7 CLIC1 BRMS1 GTF2A2 CENPN ANKRD55 STARD3NL ARL11 BAD INHBB SLC2A1 VDR CELA1 RPS19BP1 GCLM ACAP1 THBS3 E2F2 TYMS GPR137 C1QC RPS27L IFNGR1 ARID3B FBXO6 CLEC4A POR ASGR2 PSMA4 ZFP36 GYS1 PGM2 GPR160 ADCY4 CYRIB STOX2 NEDD4L SAMSN1 B4GALT2 ERG CTNNAL1 DNAAF11 C2orf76 IGFBP2 RAB24 KLF5 PSMD6 ALPK1 CDC37 ZBTB7B PSMA2 RAE1 STX10 NAT1 GRK6 IL17RA RASGRP4 LILRA6 CIDEB CDC6 SRP14 FOLR3 COL17A1 ELL2 TRIP6 PNPLA1 LSM10 UBAP1 KCNE3 MSL3 TNPO3 TCN1 TIFA SLC75A1 B9D2 RPH3AL TTC7B PTK2B SPAG5 TPST1 CISD2 FRAT2 MEF2A ARL6IP6 NBN IFITM2 DHCR24 ACOT8 RHBDD3 SETD3 ATG4A BTBD10 SERPINB10 MMADHC KLF16 PCMT1 DSE ANXA1 PXK CEBPA NEDD8 CHKA PPM1N C11orf71 SELL SELP SNRNP27 IL4R RAD23B STX4 FES FBXW5 GPATCH3 YOD1 CYB5R1 NLRP12 TMED8 SLC19A1 COQ7 SH3BP5L CSRNP1 RABIF DHRS7 VAPA PTX3 KIN CTSA COX6B1 LY96 NFKBID PLEKHO2 MRPS18C LONRF3 TMEM165 AURKA ABCA13 RILPL2 FBXL19 DHRS7B FAM131A CAPZA2 ZFAND2B CASP9 PCOLCE2 PTGES DOK3 LYG1 SCAND1 PLEKHH3 MTF1 DTNBP1 ERI1 KLHL2 FRMD4B SUOX ENO1 RPS6KA1 GLA TP53I3 MYO10 ATP6V0B HTRA2 FCGR2A FHL2 TBL2 KIF1B CHCHD5 RBMS1 VAT1 ITGAM MS4A3 TMEM217 TOX4 MAP3K8 GNG5 CHMP2A UHRF1 IDI1 PGAM1 DGAT2 RDH5 SLC25A28 CXCL16 ZNF438 UBE2F GPD2 PPP4C EHD1 CINP ACSS2 SOCS1 PTPN1 RRP12 PLIN5 CST7 GNS CRADD MICAL1 CENPM DUSP18 DNM2 OSM ENSA TBCB HP SNX6 RNF181 DBN1 LGALS1 PSMD4 ACP3 B3GNT5 TWF2 C1QA RRBP1 KCNMA1 DYRK3 ZC3H3 CEACAM4 CDKN3 ERLIN2

Column: 41598_2024_83111_MOESM3_ESM.xlsx-Table_S6-Unnamed_1
Genes (1620): YWHAQ SLAIN1 RALGAPA1 PRKCH CRY1 QRSL1 CD1C NUP43 ADAM28 NAA35 YLPM1 ATP6V0E2 XYLT1 EPHX2 GLCCI1 BTN3A2 TOMM20 THEMIS MYC VPS11 LIMA1 PDCD4 RPL18 CASD1 PPAT YTHDF1 PPP1R16B SETDB2 GPD1L EIF3B UBASH3A VEGFB FOXK1 RHBDD1 EID2 LY75 KIAA1143 TRAF3IP3 MLLT6 NSUN4 P2RY10 SLAMF6 KCNA3 PHF14 CRTAP ZNF274 GRSF1 ENOPH1 COPS7B MADD CREBZF FAM53B RAB39B BTG1 PIK3C2A INTS9 AGK UBA5 ZNF766 TSEN54 BCKDHB ZCCHC7 MAN1C1 DCP1B OGT SERTAD2 ATXN7L3B DIS3L PLCB1 PRKAB2 CDKN1C FGL2 CNST NCBP2 TCF12 TFB1M COQ10A MTPAP SFPQ AKAP9 LETMD1 RDH13 SMARCC2 MBNL2 THADA ZBTB38 UNC119B ZNF33A KRI1 ZNF764 SON RFX5 TRIM44 TNRC6C RBM43 DPEP2 DHX30 SPMIP4 STAMBPL1 RTTN SH3YL1 SART3 ANXA6 SETBP1 CD19 TRIM35 LPIN1 NUP160 IMP3 BLMH GTF3C2 PRSS33 LRRN3 RPL37A MCM3 MAK16 SLC25A32 CD74 TRIT1 ZNF345 ABCB7 WDR54 ZNF317 MAN2C1 M6PR NLRP1 IL18BP MAF MORC2 ZNF91 RPL15 RPL3 PRSS23 CAMSAP1 CTSW DCAF16 GPR68 NOL8 DYRK2 IPO5 ZNF689 TMCC1 RPS28 TYSND1 GIMAP6 GRK5 CASK TSEN2 FHIP2B BCL11A SLC25A26 SERBP1 ZNF234 ADNP PRKCQ CREB1 AKT1 GTPBP4 RRS1 PPHLN1 VPS52 RPLP1 ULK2 DNMT3A FAABTP TAF4 P2RY8 CCDC6 ZBTB24 NAA16 ZNF227 MAML2 LFNG PWP1 SRRM1 SUN2 GORASP2 HNRNPA0 GTF3C1 GLUD1 WDR75 ATXN10 HLCS PSIP1 FN3KRP METTL3 SIT1 ZNF805 AQP3 GSDMB APPL1 RNMT AMMECR1 TXNIP MBTPS1 BBS2 NOL11 ZNF431 ATIC GPATCH2 HLA-DOB GALT SGSM2 SLFN5 ADRB2 TTC19 MPHOSPH10 ADO MDFIC RRM1 USP27X PEX3 NSUN2 MPHOSPH8 CXCR3 CSE1L FCER1A IPO9 CD8A RPL12 HEATR1 ITPKB TBX21 MDN1 DDX24 SIGIRR PPP1R12B RFTN1 ATXN1L ZNF264 ZNF562 ZSCAN29 FLT3LG FAHD2A DDX21 TCF25 ITM2A CPSF6 JAK1 STRBP ZNF507 SECISBP2 ZNF708 RBM25 CCR3 MRS2 SERPINB9 GIMAP8 RAPGEF6 SDAD1 TULP3 FANCF SRRT TRAPPC2 USP11 MBNL1 NAA25 PTGDR SACS SLC41A1 IL21R NIPA1 CLSTN1 TRAF5 SIN3A MTSS1 SULF2 SKIC3 HAUS5 MECP2 PLEKHG3 HPS5 ZNF609 RPLP2 S1PR1 PDXDC1 ALDH3A2 PSMG4 SUPT16H RBM28 GZMK RFC3 ATF7IP2 PIK3R1 R3HDM1 ELAPOR1 CCL5 PAFAH2 CASS4 ZNF83 PGRMC2 CLK2 POLR2B GIMAP1 BLNK RBL2 ZNF260 FAF1 FNBP4 SCRN1 ZNF337 SRP68 MTO1 PEBP1 GUF1 CD81 TOE1 NUP205 MPRIP DCAF8 METTL2B NAA30 RPUSD2 ZCCHC4 GOLGA8A FYCO1 BCL2 KCTD10 LYSMD4 GTPBP6 SERPINF1 FIP1L1 CXXC5 MOAP1 WDR5 ZNF706 OFD1 ZBTB4 OTUD3 CHD6 RPL10A EXOSC2 PLEKHA5 TRIM68 ZNF266 CHIC1 UBA2 LRRC8B RSAD1 DLST CD47 RNF125 PFKM ZNF664 CRTAM CAMK1D HLA-DPA1 OGFOD1 LPAR5 YPEL1 GTPBP3 ARMC1 DIP2C SNRPA1 BDP1 KLRD1 SND1 RPS16 ZNF284 DSTN KLRC3 UFSP2 GTPBP8 FXN GPR171 IL16 VPS45 SPIN1 ZMYM4 PPP1R2 ABCF1 KIF21A TBC1D4 SH3PXD2A TRIM59 TMC8 EIF3A SSRP1 VAV2 USP14 ARHGAP17 TMEM50B HAPLN3 TMEM41A TRAF3IP2 RPRD2 BUB3 THOC2 CPA3 SLC12A2 HLA-DRB1 DNMT1 P2RX5 RASSF1 UBE2E2 CDK5RAP1 RORA HSH2D CNNM3 KDM1A MYOM2 DHX35 BCL7A CWF19L2 GPRASP1 RRP1B TCL1A ZNF101 ZNF789 ABL1 RAB37 AFG3L2 EHBP1 TRAP1 ZNF142 ASTE1 APOL3 WDR6 SEC23IP ANGEL2 PGBD4 NR2C1 ZNF559 PPRC1 RPP30 EBF1 SUCLG2 G3BP2 BACH2 LRPPRC PTMA AAK1 QTRT1 PLCG1 CYB5B TMEM209 UVRAG C1orf21 SMARCC1 XPC EPB41L2 PJA1 OGG1 ZNF573 FOXJ3 CDC14A LCK ZFP90 PRPF3 LPXN LSG1 CRY2 PNRC1 IMPDH2 GGA2 CCT6A CDC25B FCRL3 ESYT1 TAGAP PRPF6 XPO4 EXOSC9 ZDHHC14 RBBP4 AGMAT BIN1 TGFBRAP1 PITPNB RUSF1 SEMA4C CD22 MCCC1 RNPS1 PTPN4 SLC25A15 TNKS CAND1 CD83 ATP2B1 UGDH TIMM9 ZMYND19 GLOD4 SGK1 PDPR IPCEF1 RASGRP3 TGIF1 SLC20A2 TRERF1 GPR180 RBM14 RPAIN RRP8 PLCXD2 WDR3 NCAM1 IFT38 SNX29 SP4 HMG20A DZIP3 MFSD8 PRMT7 ADHFE1 BRD9 EIF3E PUS7 CD79A MTMR2 ZNF124 GEMIN8 FAM120B LMF1 PHTF2 BCR ZNF395 CCDC14 CRYZ KLRG1 NPC1 PCCA RABGGTB PRKD3 EXOSC10 MAP3K4 HNRNPR AKR1B1 OXA1L SMAD4 LIMD1 NAP1L4 DPH2 DLAT EIF3F DDX5 SH2D3A HLA-DQB1 ABHD14B RPL8 BOD1 TRIM28 C6orf136 ZAP70 PTPRM CNOT6L FLVCR1 ESYT2 BRD3 MEF2C TYW1 ALDH1A1 ZFP62 ELK3 ZFP82 PLEKHF1 GNPDA2 KCTD6 TSC1 ABCE1 HLA-DMB TULP4 BLK PFAS MTR KLF12 MMAB CILK1 FAM50B HLA-DRA SH2D2A ELAVL1 ARRB1 PHF20 WDR7 RHOF PARP1 CD28 CDC16 EIF1AX RFXAP PUM1 TEX10 LEPROTL1 SP140L ZNF419 GNPNAT1 LIAS RFX7 ETS1 DUSP14 PALB2 PIGN UMPS TBCD RRN3 UHRF2 TIGD3 MDC1 DNAAF9 COX18 PCYOX1 TRAT1 NAP1L1 ARHGAP5 ZMYM3 MZF1 TTC17 JRK ARHGEF9 TMEM106B HERC1 DNAJC10 PPIE TRPM7 BTN3A3 FBXO21 HELQ DHRS3 NVL CAMK2D EIF2S3 ZNF512 ADARB1 AFF3 EIF2AK3 USPL1 LIPA NONO AHNAK INPP4A NUP93 GNPTAB USP24 RPL32 PPARA TRIM32 CLIP4 EEF2 RPL22 DPP4 ATXN7L2 VPS13A ACVR1C ABLIM1 IKZF1 MFNG SGPP1 GPR18 USP37 LRIG1 PHOSPHO2 PREPL CD2 GATAD1 BANK1 UPF3A NR1D2 PDCD7 XPNPEP3 RUNX2 MBTPS2 PI4KA PDP1 ZNF202 MPEG1 KLF11 BBX DDHD1 ZNF212 HABP4 MAT2B RBM26 ZBTB5 PUS1 GOLGA3 RASA3 PCDH9 TCTN1 MBLAC2 NAT10 AASDHPPT SUPT7L RABEP1 SRP72 KDSR APEX1 ZNF683 TMEM134 RPL14 CXCR4 EEF1A1 CD3D ZNF331 DCTD HOXB2 SLC5A3 AKAP8 CERK INPP4B PPP2R5E TTYH2 NT5DC1 MMS19 IL32 CDK5RAP3 TIPE1 ZNF362 ELP4 SERINC5 PIGM POLA1 ASF1A GALNT11 SLC25A36 PLEKHB1 C2orf42 TKTL1 CTSO LDLRAP1 BLCAP RSL1D1 TAF1B CYB561 TTC31 CCDC50 ARF6 NUP210 CD200R1 PDS5A DAZAP1 TATDN2 TTC27 DDX19A CYTH1 FER PTDSS1 RPS4X CRYL1 PRPS1 SFI1 ZNF548 E2F5 LRBA SEC31B CRYGS TSPAN3 USP20 HEMK1 SH2D1B SMARCAD1 THOC1 CMPK1 NCALD PON2 DHX57 HMGN3 KLHL22 CBLL1 NFATC2IP LUC7L3 WDR36 RALGDS CRYBG3 FTSJ1 CEP78 MRI1 PNMA1 TSHZ1 WDR77 RIC8B ANKRD40 IL7R TRA2A MAGEH1 MALT1 TFCP2 BRI3BP IFFO2 PIK3C2B PCYOX1L IL23A IDH3A EIF3M FOXN3 ANK3 VEZT OTUD4 IL11RA PTGDS TRANK1 CAPRIN2 GEMIN4 AP3M1 NUCKS1 SUPV3L1 AGPAT5 DENND2D RAD1 ERMP1 ALDH6A1 GATA3 SARM1 C8orf33 NIP7 ZFP64 CS WDR82 FBXL16 OXCT1 DAAM1 DCAF5 SUMF2 PRKDC ZNF398 ATRN PARN CBLB ECHDC2 IL10RA CCNB1IP1 LANCL1 GPR183 MCOLN2 ID3 USP13 DENND4C ACADSB PASK UBTF PTGER4 CNOT2 RASSF5 ZNF146 SLC25A17 TPCN1 SLC41A3 GPATCH8 MAPRE2 RBM15 ASCC3 DNAJA3 CD7 SPOCK2 MRPS9 BPTF GRPEL2 ZNF544 STIM2 YY1 WDR74 CD96 RCC2 SH2B3 CLEC2D MAN2A1 CAPN2 TMEM143 DOCK10 SETD4 RAB11FIP3 CRTC3 DDX18 GIPC1 FARSB TCF20 ACTR1B CCDC88C NMT2 CD160 PHC1 ACVR2A EPHB6 CYP20A1 RINT1 NIPSNAP1 DBR1 PDE4DIP HIRIP3 PRKACB IRF4 HACL1 ZNF84 DDHD2 VPS13C PDCD11 MRPS25 CCR6 GOT2 FHIT FASLG LSM14A NSUN6 THUMPD3 TOP2B CTDSPL2 IL2RB RPL23A RPAP2 SMARCA2 DDX55 CTCF TGS1 PTCH1 MGA MAP4K1 FASTKD2 TM9SF3 ZBTB2 FRY IRF8 USP28 METAP1 CBFA2T2 TARDBP RBM4B CACNA2D3 GSPT2 PRPF4 ATM STMN3 VANGL1 HDC UBP1 RPAP1 SET CNPY2 LY9 BIRC3 PHF10 FGFBP2 CRLF3 NUDCD3 ZNHIT6 SOCS2 STK39 ZNF529 DTX1 ZBED4 PBXIP1 FCRLA RBBP7 NUP88 OSGEPL1 NFATC1 SF3B3 HVCN1 EIF3H HLA-DOA CARD11 SSBP3 TADA1 CCR7 SLC20A1 CHD3 TMEM14A MTRFR MFSD6 PRMT6 TAF15 EIF2B5 REV3L TSPYL2 ACCS SMARCA4 PRF1 FAM117B HLA-DPB1 FYN KHDRBS1 SFMBT1 COQ4 DLG1 CD3E POLRMT RNASEH2B CD5 KLRF1 FIGNL1 PRR5L FAM43A SETD6 NDUFAF4 EP400 PRDM15 ZNF502 ALDOC BCL9L NARS2 HMGN4 CDK6 SRPK2 FAM3C LRRC8D KIFAP3 AUTS2 SCAP PEA15 SAMD3 DFFA SLC39A10 RDH11 HSD17B8 PRRC1 TRIM4 HIBADH CD84 COX11 SMAD3 POGK HPS3 MEAF6 ZNF195 KDM4C ARHGEF3 FBL FBXO31 LSS HEATR5B PURA DCUN1D4 SIRPG FAM13B SHQ1 NOLC1 CYP4V2 ZNF500 JAKMIP1 MYBL1 PAXIP1 NFATC2 TBC1D9 COG1 ZNF566 SLC38A1 TP53RK TGIF2 RUNX3 GIMAP4 SYNCRIP SLC39A6 UTP6 OXNAD1 SPN SYNRG PDIA3 MCCC2 SIPA1L3 THEM4 CYFIP2 CREBL2 LDHB TCTN3 YTHDC1 ZC3H14 AGAP4 RPL7L1 TRUB1 NUP155 TXK CBY1 SMAD7 MARCKSL1 ENOSF1 C19orf12 TMEM116 G3BP1 POLR1G ARMCX5 MAPKAPK5 PDSS2 DCAF4 CENATAC BZW2 TSR1 ANKRD36 SETD1B WDR73 NFX1 UPRT GARRE1 NUP133 TMED10 PIK3R4 ADAT1 NCBP1 CD72 EXOSC6 TAF5L TAF1 SLC35D1 LGALS2 FBRSL1 GFPT1 XRCC6 LLGL2 ASH1L ITGA4 PGM3 ACVR1 GATA2 TMEM8B PIGU B3GALNT2 NUP107 TCF4 MS4A1 HDAC1 TFAM SMYD3 FRYL KIAA1671 QSER1 TTC9 BCLAF1 AHCYL2 PDE4B DUSP6 FBXO32 FBXO25 PAQR8 SAV1 UXS1 C11orf21 SNRNP70 SMYD4 CCAR1 SIK2 GNLY TRAF1 ZNF589 TOP1MT PAAF1 NAPEPLD ZMYND11 ARL4C CXCR6 FAM76A HNRNPD MAPK8 PEX1 VPREB3 MPI LGR6 DNAJC11 LSR REXO4 SLC26A2 MRPS27 IKZF5 PID1 ZNF33B GRWD1 SEC31A ZNF235 ODF2 CD180 EPHB1 LRCH3 PLCXD1 LEF1 ATG16L1 CAD SOX4 ZNF827 TAF1C HP1BP3 BRWD1 PYHIN1 POLR1B RPL29 SMPD3 TUBE1 PABPC1 CSNK2A2 RPS6KA5 EIF4B WHAMM UTP23 TTC5 PELP1 RABGAP1 NAA15 LRRC47 CHMP7 ZSCAN18 CD247 RHOH CD79B CD3G DHX9 ALDH9A1 ITGA6 MGAT4A SEC63 TNIK IKZF3 PRPF19 PTCD3 PITPNC1 PTER TMEM64 ATP6V0A2 SF3A1 MAP3K14 RPGRIP1 CD4 TGFBR3 URGCP DDX27 TSPYL1 LIG1 UTRN NIPAL2 AMPD2 EHMT2 GPATCH1 FOXP1 SLC39A14 TSEN15 CYLD PATL2 AKT3 XPA ANGEL1 IKBKB PRPF8 BCS1L IRF2BP2 RUFY3 RFC1 TRIB2 SLC4A7 CIRBP TMPO PREP ZFP36L2 CROCC ZNF862 CCDC92 MYEF2 MYCBP2 BTN3A1 SNX5 CLASP2 PLEKHA8 IBTK ARID1B RPUSD4 CD200 FUBP3 INPP5F GAL3ST4 HEG1 ZFP1 EVL TSPAN18 SLC30A5 RNF144A NAA40 KLRB1 PPP2R2B STARD7 GFM1 INO80 ADK DDB1 ENOX2 TP53 WDR11 SLC25A38 TUBGCP6 RAP1GDS1 REV1 GANAB GEMIN5 TSLIG3B PCBP2 SH2D1A RRAS2 CLCN6 BCOR TAF3 TRIM65 TRAF3 ACTR5 RCSD1 DFFB FNBP1 IPO7 RICTOR APOOL POLR2D CCDC127 POMGNT1 ST6GAL1 ATP8B2 RAD17 RNF115 KIAA1191 MLLT3 ZNF275 SMYD2 SATB1 AKAP7 BTLA UBE2Q2 TMEM109 HIVEP2 POLR1C SLC25A45 RABGAP1L KDM2B ELMO1 RAI1 PPP3CC NBAS THUMPD1 NPAT GDF11 SKAP1 BIRC6 SBK1 BCAS4 PCSK7 CHST14 AKAP1 DOCK9 APBA2 SUN1 ERCC5 TRAK1 PATZ1 BCL11B EIF4EBP2 CMTM8 RAD50 ZNF514 NEK1 NFATC3 BRD1 RCAN3 QRICH1 SLAMF1 ATMIN TMEM42 TNFRSF25 ITK SKI MFHAS1 STAP1 SF3A3 OSBPL3 VMA22 ZC3H12D JMY S1PR5 RBBP6 WWP1 WBP11 TXNDC16 SLC7A6 GLS RPS3 REPS1 MEGF6 RUVBL1 HNRNPH1 EXOC2 SDR39U1 BAG5 SPTAN1 CDK10 SYNE2 ITGB7 CD40LG IL27RA IMMT EIF2B1 QSOX2 EXT2 TMEM204 TCEA3 LYRM7 NUFIP1 HNRNPUL2 ASB13 ILF3 TTC39C ALDH18A1 CABIN1 TSPAN13 PPM1K AKAP11 ITPR1 ST3GAL1 PCID2 N4BP2L1 ARL2BP CCNL2 PMPCA AHI1 KLHL20 RPA1 DHX33 EXOSC8 FAM169A STYX IVD TIAM1 YEATS2 TIGIT CBX7 DIDO1 NT5E ZC3H8 KAT2A ARHGEF18 UBE2I PPP2R5C BAHD1 EOMES BMS1 INPP5B RBM4 MME METTL8 ZBTB40 CD6 ALG9 ZNF621 ABHD15 HNRNPH3 HTATSF1 CD244 UBE2G2 TC2N ATR SMURF2 L3MBTL2 PNPO SCFD2 FOXO1 ZNF614 TCF7 MLLT11 HERC2 ACSS1 PIGP MAPK9 PPTC7 TDP1 KLHDC4 POLE3 HIC2 AIRIM ZNF136 HNRNPA3 PRKX NAAA RTN1 PDE7A TBP MTX3 SEH1L NR2C2 NOP58 AARS2 NEURL4 RNF220 MEN1 ALMS1 UBIAD1 LUC7L MAL LEO1 KLHL3 ERCC6 CSNK1E CEP250 PBX4 RNF44 TXLNG SMAD5 SYTL2 BTG2 IMP4 OCIAD2 ZNF600 NUCLEOLIN NCOA5 PDE8A ERCC1 RPS5 AMIGO2 TRRAP C2CD2 NOB1 POP5 PRPSAP2 TCERG1 NDRG2 DGKA ELP2 LYAR MYO9A EIF5B MSH2 TMEM161B SNX30 POU2F2 LAX1 SNAPC3 PLEKHA1 EIF3L PCM1 CENPV ARRDC2 AP3M2 CXCR5 TGFBI TNRC6A GPA33 RPL38 GATAD2B NKRF ZNF211 SSBP2 RBM15B SLC7A6OS ABTB3 TNFRSF10A SLC16A7 PRKRA PCNT MTA1 PCSK5 HNRNPU EIF3D SIN3B GOPC OGFRL1 ISOC1 CHD1L SIDT1 ABI2 NHERF1 SMC5 NNT HSPA9 PARP16 CTBP1 TPP2 LMAN1 FUT8 TUBGCP4 TMEM63A ELP3 MAGED1 KLF2 NCR3 WWOX MEX3C P4HTM CX3CR1 HARS2 DDX20 ACO1 ICOS IKZF2 TPD52 COG2 CD27 PACS1 PAN2 MID1IP1 NLRC3 NCAPD3 NIPAL3 CDC42SE2 HADH STAT4 SHPRH FTO SCML1 RPL19 CHRAC1 EEIG1 FUBP1 WDR43 HSF2 ST3GAL5 EPHA4 RBM19 CCNJ CSTF1 R3HDM2 TMIGD2 HPS4 ARHGEF6 ZNF75A ANAPC5 MRPS30 NSMCE4A POLR1E HDAC9 MAGEF1 PIK3IP1 ZNF8 LCMT2 C16orf54 LBH C1orf174 CLCC1 NELL2 KIF2A SEPHS1 RASGRP1 PMS1
